Paper: PMC4293115
Gene lists read by software from the paper's tables and supplementary files (Rummagene). Names were converted to human gene symbols, whatever the organism studied; row order is not kept.

Column: 12977_2014_119_MOESM4_ESM.xlsx-sharedAEU_ATLLvsINF_csv-Supplemental_Table_S2_common_AEUs_between_non-transformed_infected_clones_and_ATLL_compared_with_uninfected_clones
Genes (320): AASS ABLIM1 ACAP3 ACSL6 ADAM22 ADAM28 ADCY1 ADGRA3 ADGRE2 AK2 ALKBH6 ALPK2 ANPEP ANTXR2 ANXA1 AOAH APBA2 APOL3 ARHGAP15 ARMC2 ATP1B1 ATP5MC3 ATR B3GALT2 BACH2 BAZ2B CADM1 CAMK2G CARMIL1 CARMIL3 CASK CCDC186 CCNL2 CCR5 CD109 CD44 CD52 CD68 CD8A CDCA7 CDKL5 CEP15 CFAP20DC CHCHD2 CHCHD7 CHD2 CHST15 CLASP2 CLK1 CNKSR2 COMMD3 CORO1B CPAP CTHRC1 CTSS CXCL16 CYB5R4 CYBB DAPK2 DAPK3 DENND1B DHRS12 DHX16 DHX37 DHX57 DLGAP5 DMXL2 DNAJC13 DNASE1L1 DOCK3 DOCK8 DST DSTYK DTX3 DTYMK EDEM1 EFCAB11 EFTUD2 EHD1 EHF EIF2AK1 EIF4A1 ELF1 EMILIN2 ENPP1 ENPP2 EOMES EPHA4 EPN2 ETV6 FASLG FCER1G FCRL6 FGFR1 FGL2 FIRRM FOSB FOXP1 FRMD4B FRS2 FTL FYB1 GAPDH GIMAP5 GPX7 GSTP1 GTSF1 GUF1 GZMH H2AC6 HDAC9 HECTD4 HEXA HLA-DPB1 HMGB1 HMGN1 HNRNPD HNRNPH3 HSH2D HSPA2 HSPA9 HSPH1 IFI44L IGF1R IGSF6 IL13RA1 IL18R1 IL7R INPP4B INPP5D INTS8 IPO4 IRAG2 ITGAE ITGAX ITGB1BP2 ITGB8 JPT1 KCNN4 KIF5C KLF11 KLF12 KLHL3 KLRC1 KLRC3 KLRD1 KYNU LAX1 LCP2 LMO7 LRIG1 LSR LYST MAGI1 MARK1 MCTP2 MED28 MFGE8 MGAT5 MKI67 MLLT10 MPP1 MRTO4 MTHFD1L MX1 MYO6 MYOF NAA38 NAALADL1 NCAM1 NCOR2 NCR3 NDRG1 NDST1 NECAB3 NEK9 NELL2 NEO1 NET1 NFIA NFKBIZ NHS NKG7 NOM1 NRN1 NTRK1 NUP205 ORC2 PARK7 PARM1 PARVG PCDH18 PCDHGA1 PCDHGA10 PCDHGA11 PCDHGA12 PCDHGA2 PCDHGA3 PCDHGA5 PCDHGA6 PCDHGA7 PCDHGA8 PCDHGB1 PCDHGB2 PCDHGB4 PCDHGB6 PCDHGB7 PDAP1 PDE4A PDE7B PDK1 PFKP PITRM1 PLBD1 PLCXD2 PLD1 PLEKHA5 PLK2 POP1 PPFIBP1 PPIA PPIL3 PRDX4 PSAP PSMD12 PTCD1 PTK2B PTPN4 PTPRM PXN PXYLP1 RAB11FIP1 RAB27B RAB37 RASGEF1A RASGRP3 RASSF5 RBMS3 RBX1 RFX8 RIF1 RNF207 RNF31 RORC RPL10A RPS24 RRP12 RSU1 RTKN2 SACK1D SAMD3 SAT1 SBF2 SCAMP5 SCARB2 SFSWAP SFXN4 SGCE SGK1 SH3RF2 SHISA5 SIDT1 SIPA1L2 SLC22A17 SLC35B3 SLC3A2 SLC44A1 SLC7A7 SLC9A1 SMAD3 SMAP2 SMARCAD1 SMG1 SMIM7 SNRNP40 SPAG1 STAMBPL1 STARD13 STRBP STYK1 SULF2 SUOX SUPT3H SYNE1 SYNE2 TAMM41 TANC2 TAPBP TBC1D4 TBX20 TCF4 TCF7 TES TIAM2 TIMD4 TMEM39A TMTC1 TNRC6B TNS4 TRIM39 TRIO TRMO TSEN54 TUBG2 TUBGCP3 TUBGCP4 UBAC2 UGT1A1 USP8 VCAN VCF2 VCL VPS8 VWA8 WDR48 XAF1 ZNF106 ZNF200 ZNF561 ZWINT
